Paper: PMC6839856
Source: Rummagene, which extracts columns of genes from supplementary tables. Genes are given as human symbols even where the study used another organism, and not in the table's order.

Column: pone.0224835.s001.xlsx-Table_S1B-Supplementary_Table_S1B_Differentially_expressed_genes_obtained_in_the_edgeR_robust_analysis_by_comparing_samples_M7d_with_M0
Caption: expression levels for 7 days. The complete lists of obtained DEGs are provided in **S1 Table**  List of differentially expressed genes.(XLSX)  Click here for additional data file
Genes (70): MT-ND6, POU5F2, PNRC2, DNAJA4, E2F2, MYL4, MAP3K7CL, TUBB2A, KLC3, TBC1D22B, CDC34, CD180, SELENBP1, BCL2L1, MKRN1, OSBP2, KANK2, ITM2A, TRIM10, TECTA, FOXO4, AIM2, RBM38, CCDC141, TFRC, TESC, TXNRD2, RCCD1, POLL, RPS26, FAXDC2, CISD1, ABCC3, HBB, PNN, RPL22, ZFAND4, ANKH, PITHD1, HBG2, H1-2, UBE2O, POLA1, TSC22D1, NAP1L3, TGM2, FECH, HPS1, PTPN1, TCEANC, TRAK2, FBXO9, GUSB, RIPOR3, DPY30, H4C12, RPL10, SUPT16H, ANKRD9, RPL7L1, GAS2L1, PEAR1, MPP1, KIF14, SEC14L4, HNRNPA1, MARCHF8, HBD, BPGM, PHOSPHO1

Column: pone.0224835.s001.xlsx-Table_S1C-Supplementary_Table_S1C_Differentially_expressed_genes_obtained_in_the_edgeR_robust_analysis_by_comparing_samples_M7d_with_M10h
Caption: expression levels for 7 days. The complete lists of obtained DEGs are provided in **S1 Table**  List of differentially expressed genes.(XLSX)  Click here for additional data file
Genes (112): CDK5R1, HCAR2, KRT5, CD83, ECHDC3, TBC1D8, DUSP2, FSCN1, UBE2E3, ID2, DAB2, CCND3, ABCA1, PROK2, TXNIP, TAF8, NRP1, SOX4, HIPK2, GIMAP8, TLE1, B4GALT1, SERPINB9, CLIC3, KLF9, LILRA4, PAXX, ACVR1B, PTPRS, SREBF2, SPON2, MARVELD1, MUC5B, TCERG1, SIGLEC10, COLQ, LAP3, GFOD1, CD59, PTPRK, GUSB, ZBTB16, HSPG2, LAMP5, SLC25A35, EPHB4, CLEC4E, TNFAIP3, PDK3, SCAMP5, SH3PXD2B, PER3, ERLIN1, CES1, RBM3, PER1, TNFRSF21, ERN1, KLRD1, IL3RA, MGAM, SGMS2, IL23A, PTGDS, CUX2, SERPINF1, CXCL16, WDSUB1, LATS2, REEP4, ADGRG1, KIR2DL1, DUSP1, MOSPD3, PACSIN1, KCNE1, IL2RB, SPAG1, XKRX, PFKFB2, CCL5, CEBPD, FKBP5, RNF144B, P2RY2, SMAP2, ADAMTS1, FLT3, CCL4, TSC22D3, BTG1, GNLY, VWA7, CMKLR1, CXCR4, REC8, IRS2, RUNX3, APP, VCAN, BCAS3, PRDM1, IRF8, GZMB, ACTG1, DDIT4, COP1, EPHA2, APBA2, KIR2DS4, CD79B, BCL2

Column: pone.0224835.s001.xlsx-Table_S1D-Unnamed_0
Caption: expression levels for 7 days. The complete lists of obtained DEGs are provided in **S1 Table**  List of differentially expressed genes.(XLSX)  Click here for additional data file
Genes (282): TESC, HSPG2, UBB, SLC6A9, BPGM, E2F2, SLC4A1, EGF, PRR5, EIF1B, MEGF6, ZBTB16, ESPN, SMPD3, MPIG6B, GP9, DPM2, GRIN1, TTC7B, CD79B, PTPRS, ITM2A, CXCR4, KCNE1, TGFB1, TPST1, MFSD2B, COLQ, MS4A1, GZMB, UBE2O, DAB2, ALOX15, COQ5, ITGB5, ANXA3, TRPM2, RBM38, RPL39, INS, SH3PXD2B, TMCC2, KANK2, NLRP6, GNA15, PSMF1, CHPT1, FBXO7, PPDPF, LILRA4, PEAR1, FKBP5, FOXO3, NCK2, RANBP10, SLC1A5, PLVAP, KLC3, SPON2, VCF1, MKRN1, SWAP70, FCAR, KIF14, PRKAR2B, POLL, MARCHF8, UBXN6, YOD1, CALD1, SH3TC1, SHARPIN, THBS1, ALAS2, MAP2K3, PTPRO, GNLY, SOCS1, NPRL3, CA2, HNF4A, POLE4, SERF2, FAM117A, H4C12, KLF9, C3, NEUROD1, PAXX, PIP4K2A, BNIP3L, NID1, EPHA2, KLRD1, PHC2, SLC25A39, TENT5C, PLEK2, CD19, LYL1, SLC7A5, PHOSPHO1, HBM, DUSP1, CEL, HBA2, CLEC4E, HBB, WBP2, ITGA2B, CAVIN2, PPBP, SNCA, PDZK1IP1, LAMP5, PROK2, ADIPOR1, HNF1B, TMEM63B, CEBPD, HNF1A, TFDP1, GRINA, CNIH3, RNF11, PDX1, PER1, RALGPS2, SMAP2, OSBP2, ECHDC3, KLF1, TUBB1, TRIM10, GCK, GSPT1, PMAIP1, TSPOAP1, DMTN, IL13RA1, HBA1, CIMAP1B, CLIC3, FCRLA, RAB3IL1, UBALD1, ACVR1B, PITHD1, EPB42, RAB44, TECR, APOB, LDLR, CLU, ZFPM1, STXBP2, KRT1, CA1, GFOD1, HLA-DOB, PF4V1, SERPINF1, F13A1, RIOK3, RPL9, CISD2, ANKRD9, OR2W3, SMIM5, YBX3, SPARC, FOS, H4C11, STIL, MYL9, BSG, SLC6A8, TUBA1A, MXI1, BCL2L1, MPP1, RNF10, KCNJ11, FTH1, ESAM, PBX1, MLXIP, NRGN, TXNRD2, SHISA4, SGMS2, FOXO4, CD8B, IFIT1B, GFI1B, IRAK3, RCCD1, CCND3, IRS2, FSCN1, SPTB, NFIX, EPB41, DDIT4, SIAH2, PTPRF, C9orf78, MCOLN1, PRF1, CDC34, CCL4, MIMS2, IL5RA, DUSP2, FAXDC2, MIB2, AREG, ANK1, GLRX5, GAS2L1, PAX4, TRIM58, SH3BGRL2, SEPTIN5, CMTM5, CES1, FRMD4A, EEF1A1, HBQ1, CARM1, TNS1, MBNL3, PI3, ABCA1, CLEC10A, HEMGN, SH3TC2, ID3, SFRP2, ADGRG1, SLC24A3, SELENBP1, FKBP8, GYPC, DNM3, RPS7, SCAMP5, GABARAPL2, XK, SMOX, KRT5, ABCC8, GNG11, H1-2, RAB2B, DCAF12, CD180, TSPAN4, R3HDM4, IL1R2, PTOV1, OST4, HCAR2, PRDX6, HAGH, CD28, PCSK9, RAB11B, PF4, MYL4, GMPR, MAP3K7CL, GNAZ, CLDN5, SLC25A37, RILP, HLA-DOA, STRADB, MAP1A, TSC22D3, HBD, FECH

Column: pone.0224835.s001.xlsx-Table_S1E-Supplementary_Table_S1E_Differentially_expressed_genes_obtained_in_the_edgeR_sensitive_analysis_by_comparing_samples_M7d_with_M0
Caption: expression levels for 7 days. The complete lists of obtained DEGs are provided in **S1 Table**  List of differentially expressed genes.(XLSX)  Click here for additional data file
Genes (114): MARCHF8, MRPL13, EEF1A1, PHOSPHO1, DNAJC6, GYPC, SIGLEC1, EPB42, HNF4A, CD180, H1-2, RPL18A, CD8B, ALAS2, ACTG1, TNS1, FOXO4, NEUROD1, TMCC2, HBM, GPX1, GUK1, ASCC2, HBG1, PCSK9, RCCD1, SELENBP1, LGALS3, DDX60, OR2W3, HBG2, RPS2, AHSP, MYL4, DPY30, PDX1, TUBB2A, FKBP8, ADIPOR1, RPL7L1, TRIM10, PDZK1IP1, INS, GCK, HAGH, RPL7, DNAJA4, KRT1, FBXO9, BCL2L1, UBE2O, OAS1, HBA2, PNRC2, NAP1L3, FECH, SLC25A39, APOB, TESC, PAX4, FBXO7, MAP2K3, PITHD1, ABCC8, SNCA, CDC34, RPS28, HBA1, HBB, FAXDC2, BPGM, RPL6, BSG, RBM38, BLVRB, STRADB, UBXN6, AIM2, H4C11, KCNJ11, KLC3, SLC4A1, MKRN1, S1PR1, CEL, HBD, UBB, USP18, KLF1, H4C12, TSPAN5, CA1, RPS26, DCAF12, ANKRD9, HNF1A, RPL10, TRAK2, RNF10, HNF1B, NFIX, ANK1, SLC16A11, RAB2B, E2F2, DMTN, PRDX6, HBQ1, MPP1, BNIP3L, OSBP2, RPS27, CNIH3, GSPT1

Column: pone.0224835.s001.xlsx-Table_S1F-Supplementary_Table_S1F_Differentially_expressed_genes_obtained_in_the_edgeR_sensitive_analysis_by_comparing_samples_M7d_with_M10h
Caption: expression levels for 7 days. The complete lists of obtained DEGs are provided in **S1 Table**  List of differentially expressed genes.(XLSX)  Click here for additional data file
Genes (79): PROK2, RPL28, IRS2, SIGLEC1, KCNE1, KLRD1, ZFP36L2, SPON2, PTPRS, ADAMTS1, IL2RB, HBD, NKG7, TNFAIP3, PI3, CLIC3, RPS28, RUNX3, CCL5, HCAR2, EPHA2, CES1, TBC1D8, ID2, DUSP2, HSPG2, MGAM, FKBP5, GZMB, RBM3, IL5RA, MPIG6B, SMAP2, CD79B, KIR2DL1, TNFRSF21, IL13RA1, ABCC8, PFKFB2, XKRX, CCL4, PAXX, RPL10, NID1, PER1, DUSP1, TSC22D3, TAF8, H3C2, KRT5, CCND3, GFOD1, RSAD2, FSCN1, CLEC4E, DDIT4, LILRA4, RPLP2, KLF9, ADGRG1, ABCA1, AREG, CTSW, GNLY, PRF1, ZBTB16, ECHDC3, LAP3, CXCR4, CEBPD, GZMH, SH3TC1, SGMS2, LY6E, SCAMP5, ACTG1, NRGN, SH3PXD2B, COL3A1
